Gene lists read by software from the paper's tables and supplementary files (Rummagene). Names were converted to human gene symbols, whatever the organism studied; row order is not kept.

Genes (7): BRPF3 EPHA3 NCOR2 CARD10 ADAMTS20 NF1 FUS
Column: 12885_2019_Article_5934.nxml--Somatic_variants_with_potentially_actionable_mutations
Caption: of tissue DNA by Tempus (Tempus biotechnology, Chicago, IL) showed two potentially actionable mutations: NF**1**  Result of tissue DNA analysis by TEMPUS (TEMPUS biotechnology, Chicago, IL) showing potentially actionable mutations and variants of unknown significanceTPF3NF1Variants of unknown significance (VUS)NCOR2CARD10FUSADAMTS20BRPF3EPHA3

Paper: PMC6668104
